Paper: PMC6530119
Gene lists read by software from the paper's tables and supplementary files (Rummagene). Names were converted to human gene symbols, whatever the organism studied; row order is not kept.

Column: 7014240.f1.docx-0-TCGA
Caption: Supplemental Table 1: the top 50 features of Gene Set Enrichment Analysis based on metastasis in pheochromocytoma/paraganglioma from TCGA and COMETE cohort. Supplemental Table 2: the common differentially expressed (up/downregulated) genes (DEGs) extracted from TCGA and COMETE cohort. Supplemental Table 3: the 34 common differentially expressed (up/downregulated) genes (DEGs) validated in GSE67066 cohort  Click here for additional data file
Genes (49): KCNT2, NCAPH, SACK1H, DSP, BUB1, UBE2C, ESPL1, COCH, ETV4, AURKB, CCNA2, TMTC4, NEK2, ASPM, CNTN4, IQGAP3, CDC45, TOP2A, GRIK4, DLGAP5, DTL, ELAVL3, CENPF, KIF14, ANLN, SATB2, BUB1B, DIAPH3, KIF18A, RYR2, MELK, ST8SIA2, TROAP, KIF20A, PIMREG, TTK, MEX3A, PRKCB, CDT1, RRM2, CDK1, TYMS, KIF23, BIRC5, MYBL2, LRRN1, PMAIP1, HJURP, DLK2

Column: 7014240.f1.docx-0-COMETE_cohort
Genes (48): IGFBP3, ELAVL3, SLC16A10, TYMS, SACK1D, CCNA2, BCL11A, ZNF300, STC1, ESPL1, TWIST1, CNTN4, PKIB, LARGE1, BCAT1, HK2, FLT1, RRM2, COL14A1, RHOU, TOP2A, SOX11, LAYN, CCL18, SOCS3, CDK1, THBS1, CTHRC1, RUMY1, CEMIP, UHRF1, TMTC4, ANLN, POPDC1, GJC1, BCL11B, ACKR3, HOXD10, NPNT, ADAMTS5, SMPDL3A, PXDN, HOXA9, NTNG2, KCNE3, CNTNAP4, COX4I2, CDT1

Column: 7014240.f1.docx-1-ARHGAP36
Genes (49): ARC, TCEAL5, VSTM2L, HAPLN4, PCDH10, SPOCK3, RPS28, EPHX2, TFPI2, NTNG1, NPY, IGSF1, SULT4A1, DLX1, STAR, PRKACB, PENK, LRRC10B, IGSF10, NEFH, SLC6A2, TAFA3, ADGRA1, C2CD4B, RPH3A, HCN1, PRDM8, CALY, PLCH2, RET, ZFR2, KRT19, BAIAP3, KCNJ5, SHISA9, PPM1J, IGSF11, ENTREP2, KIRREL3, DBH, CNTFR, TM6SF2, PLXNA4, NTRK1, PHYHIP, ZCCHC12, PNMT, DNAH5, CHRNB4

Column: 7014240.f1.docx-1-RP13-102H20_1
Genes (43): GAL, PRKACB, AMIGO2, SYT13, KRT222, RAB27B, DMRTC1, GABRG2, LRRC4C, PENK, CDKN1C, TMIE, DKK3, PRLR, NIPAL2, PPP1R1B, RFX6, RET, MGST1, GNG8, PDE8B, ZCCHC12, HAPLN4, SST, HSPB6, PON3, ADGRA1, NRXN3, PLCXD3, SPOCK3, SLC6A2, CNTN3, GPX3, JAKMIP1, DNAJA4, CADM2, CYP21A2, SOWAHA, NGB, IGSF10, GPR176, NEFH, CYP11B1

Column: 7014240.f1.docx-2-Gene; 7014240.f1.docx-3-Gene
Genes (34): BIRC5, CCNA2, BRIP1, NTNG1, HDAC11, ELOVL7, ITGAV, TSC2, ELOVL2, CDT1, DIAPH3, PRKACB, RET, PMAIP1, TK1, H4C8, MKI67, CCNB1, BUB1, CDK1, CDKN1C, TYMS, RMI2, TOP2A, KCNJ5, RYR2, CNTN4, ESPL1, H2AC6, FANCI, IQGAP3, ACOT7, RRM2, GPX3
